Paper: PMC11446105
Source: Rummagene, which extracts columns of genes from supplementary tables. Genes are given as human symbols even where the study used another organism, and not in the table's order.

Column: fmicb-15-1465992.nxml-Table_1-Samples; fmicb-15-1465992.nxml-Table_2-Sample
Genes (12): CA1, CA2, CA3, CA4, CA5A, CNR1, CNR2, KRT31, KRT34, KRT35, KRT83, KRT84
